Paper: PMC4747371
Source: Rummagene, which extracts columns of genes from supplementary tables. Genes are given as human symbols even where the study used another organism, and not in the table's order.

Column: oncotarget-06-40822.nxml--Gene_Name
Caption: Total RNA was isolated using Trizol (Invitrogen) following manufacturer's instructions, and **1**  Primer sequences of genes confirmed with qRT-PCRCD133CD44EpCAMOCT4SOX2KLF4NANOGACTINGLUT1HK2LDHAPDK1PDK4PGAM1GAPDHG6PasePEPCK
Genes (15): PCK2 POU5F1 HK2 G6PC1 LDHA PGAM1 SLC2A1 KLF4 NANOG GAPDH PROM1 CD44 PDK1 PDK4 SOX2
